Paper: PMC11871144
Source: Rummagene, which extracts columns of genes from supplementary tables. Genes are given as human symbols even where the study used another organism, and not in the table's order.

Column: 41598_2025_Article_89274.nxml-Table_2-Gene
Genes (19): ANLN, EGFR, EZH2, IGF1R, ITGB6, ITPR1, MDM2, MKI67, MME, MTOR, PTEN, SNAI2, SYTL4, TOP2A, UBE2C, WDR77, WNT11, WNT5A, WNT5B

Column: 41598_2025_Article_89274.nxml-Table_3-Gene
Genes (20): ANLN, CCNB1, CCNE1, CDCA8, CENPF, CEP55, EZH2, GRB7, ITPR1, MELK, MKI67, MME, NDC80, NUF2, RRM2, SNAI2, TMEM45B, TOP2A, UBE2C, UBE2T

Column: 41598_2025_Article_89274.nxml-Table_4-Gene; 41598_2025_89274_MOESM1_ESM.docx-0-Gene; 41598_2025_89274_MOESM1_ESM.docx-1-Gene; 41598_2025_89274_MOESM1_ESM.docx-2-Gene
Genes (119): ACTR3B, AKT3, ALDH1A1, ANLN, APOE, BAG1, BCL2, BCL2L1, BIRC5, BLVRA, BORCS7, BRCA1, CCNB1, CCND1, CCND2, CCNE1, CD24, CD27, CD44, CD8A, CDC20, CDC6, CDCA8, CDH1, CDH3, CENPF, CEP55, CREBBP, CRYBB2, CXXC5, EGF, EGFR, ERBB2, ESR1, EXO1, EZH2, FGFR3, FGFR4, FOXA1, FOXC1, GPC4, GPR160, GRB7, GSK3B, HGF, HMGA2, IFT140, IGF1, IGF1R, ITGB1, ITGB6, ITPR1, KIF2C, KRT14, KRT17, KRT5, LEF1, MAPK10, MAPT, MDM2, MELK, MIA, MKI67, MLPH, MME, MMP11, MTOR, MUC1, MYBL2, MYC, NAT1, NDC80, NUF2, ORC6, PGR, PHGDH, PIK3CA, PIK3CD, PIK3CG, PIK3R1, PIK3R2, PIK3R3, PIK3R5, PLCB1, PRKCA, PTEN, PTTG1, RRM2, SFRP1, SFRP2, SLC39A6, SNAI1, SNAI2, SP110, SQLE, STAT1, SYTL4, TFF1, THY1, TMEM45B, TOP2A, TP53, TWIST1, TWIST2, TYMS, UBE2C, UBE2T, VIM, WDR77, WNT10A, WNT11, WNT2, WNT4, WNT5A, WNT5B, WNT6, WNT7B, ZEB1, ZEB2

Column: 41598_2025_Article_89274.nxml-Table_5-Gene
Genes (20): ALDH1A1, BIRC5, CCNB1, CDC20, CDCA8, CEP55, EGFR, FOXC1, IGF1, KIF2C, MELK, MKI67, MYBL2, NDC80, PTTG1, RRM2, SFRP1, TOP2A, TWIST2, UBE2C

Column: 41598_2025_89274_MOESM1_ESM.docx-3-ER
Genes (10): BORCS7, CDCA8, ESR1, IFT140, MAPT, NAT1, PGR, SYTL4, TFF1, WDR77

Column: 41598_2025_89274_MOESM1_ESM.docx-3-PIK3
Genes (22): AKT3, BCL2, BCL2L1, BRCA1, CCND1, CCND2, EGF, EGFR, IGF1, IGF1R, MTOR, MYC, PIK3CA, PIK3CD, PIK3CG, PIK3R1, PIK3R2, PIK3R3, PIK3R5, PRKCA, PTEN, TP53

Column: 41598_2025_89274_MOESM1_ESM.docx-3-WNT
Genes (17): CREBBP, GPC4, GSK3B, LEF1, MAPK10, MYC, PLCB1, SFRP1, SFRP2, TP53, WNT10A, WNT2, WNT4, WNT5A, WNT5B, WNT6, WNT7B

Column: 41598_2025_89274_MOESM1_ESM.docx-3-EMT
Genes (16): AKT3, CDH1, EZH2, FGFR3, HGF, IGF1, ITGB6, SFRP1, SFRP2, SNAI1, SNAI2, TWIST1, TWIST2, VIM, ZEB1, ZEB2

Column: 41598_2025_89274_MOESM1_ESM.docx-3-Proliferation_Cell_Death
Genes (21): AKT3, BCL2, BCL2L1, CCNB1, CCND1, CCND2, CCNE1, CDC6, CREBBP, GSK3B, MDM2, MYC, PIK3CA, PIK3CD, PIK3CG, PIK3R1, PIK3R2, PIK3R3, PIK3R5, TOP2A, TP53

Column: 41598_2025_89274_MOESM1_ESM.docx-3-PAM50
Genes (25): ACTR3B, ANLN, BAG1, BLVRA, CCNB1, CCNE1, CDC20, CEP55, ERBB2, ESR1, FGFR4, FOXA1, FOXC1, GPR160, GRB7, KRT14, KRT17, KRT5, MELK, MIA, MLPH, MYC, NDC80, SFRP1, TMEM45B

Column: 41598_2025_89274_MOESM1_ESM.docx-3-PAM50_cont
Genes (25): BCL2, BIRC5, CDC6, CDH3, CENPF, CXXC5, EGFR, EXO1, KIF2C, MAPT, MDM2, MKI67, MMP11, MYBL2, NAT1, NUF2, ORC6, PGR, PHGDH, PTTG1, RRM2, SLC39A6, TYMS, UBE2C, UBE2T

Column: 41598_2025_89274_MOESM1_ESM.docx-4-Stem_Cell
Genes (7): ALDH1A1, CD24, CD44, ITGB1, MME, MUC1, THY1

Column: 41598_2025_89274_MOESM1_ESM.docx-4-Housekeeping
Genes (7): ACTB, GUSB, MRPL19, PSMC4, PUM1, RPLP0, SF3A1

Column: 41598_2025_89274_MOESM1_ESM.docx-4-Internal_Reference
Genes (8): G6PD, OAZ1, POLR2A, SDHA, STK11IP, TBC1D10B, TBP, UBB
